Source: Rummagene, which extracts columns of genes from supplementary tables. Genes are given as human symbols even where the study used another organism, and not in the table's order.

Genes (17): MMP14, MMP7, MMP10, MMP26, MMP2, MMP24, MMP17, MMP12, MMP8, MMP15, MMP3, MMP13, MMP20, MMP23B, MMP9, MMP16, MMP28
Column: ijms-21-03946.nxml--MMP
Caption: sources of MMP-2, whereas platelets are source of MMP-1, MMP-2, MMP-3, and MMP-14 [23] (**Table 1**)  The family of matrix metalloproteinases (MMPs), tissue distribution, and substratesMMP-1MMP-8MMP-13MMP-2MMP-9MMP-3MMP-10MMP-11MMP-7MMP-26MMP-14MMP-15MMP-16MMP-17MMP-24MMP-25MMP-12MMP-19MMP-20MMP-21MMP-23MMP-28

Paper: PMC7313469
